Source: Rummagene, which extracts columns of genes from supplementary tables. Genes are given as human symbols even where the study used another organism, and not in the table's order.

Genes (5): GPNMB, MMP9, COL6A3, PGD, IGFBP3
Column: v1.xml-TABLE_2-Symbol

Paper: PMC13809693
